Gene lists read by software from the paper's tables and supplementary files (Rummagene). Names were converted to human gene symbols, whatever the organism studied; row order is not kept.

Genes (18): COA7, NDUFB8, SDHAF2, NDUFS1, NDUFS3, NDUFS2, COXFA4, UQCRC2, ATP5F1B, AIFM1, MT-ND1, MT-ND3, ACAD9, UQCC2, MT-ND4, ATPAF1, BCS1L, NDUFA9
Column: cancers-16-01048.nxml-Table_1-Gene_Symbol

Paper: PMC10930986
